Source: Rummagene, which extracts columns of genes from supplementary tables. Genes are given as human symbols even where the study used another organism, and not in the table's order.

Genes (47): ARNT ATF4 CALR CEBPB CLOCK CREB1 CREBBP CTNNB1 E2F1 EBF1 EGR1 EP300 EPAS1 FOXA1 FOXO1 GATA4 HIF1A HNF4A HOXA10 HTT KLF4 KMT2D MEF2C MYC MYOD1 NCOR1 NFYB NKX2-3 PPARGC1A SIRT1 SMAD3 SMAD4 SMAD7 SMARCA4 SMARCB1 SNAI1 SP1 SP3 SREBF1 STAT3 STAT5B TCF7L2 TP53 TP73 TWIST1 VHL YAP1
Column: jciinsight-6-149446-s224.xlsx-Upstream_regulators_and_targets-Upstream_Regulator
Caption: Supplemental Table 4

Paper: PMC8410072
